Paper: PMC3914820
Source: Rummagene, which extracts columns of genes from supplementary tables. Genes are given as human symbols even where the study used another organism, and not in the table's order.

Column: pone.0087613.s004.docx-0-IRFs
Caption: was performed as previously described [35]–[37]. Primers used for RT-PCR assays are listed in **Table S1**  PCR primers used for RT-PCR assay of porcine IRF and IL-17 genes. (DOCX)  Click here for additional data file
Genes (13): GAPDH, IL17A, IL17B, IL17D, IL17F, IRF1, IRF2, IRF3, IRF4, IRF5, IRF6, IRF7, IRF8
